Paper: PMC12134056
Gene lists read by software from the paper's tables and supplementary files (Rummagene). Names were converted to human gene symbols, whatever the organism studied; row order is not kept.

Column: 41598_2025_3600_MOESM4_ESM.xlsx-Supplementary_table_1-Data_on_d-Row_names
Genes (37): ATXN1 BEX2 CASP9 CCDC125 CD99 CDKN1A CYP1B1 CYSRT1 DAW1 DUSP1 EGR1 FICD FOS FOSB GDF15 HBP1 HES1 ID2 IFI27L2 INSL4 KIAA1143 LAMA1 LYPD3 MAFF MICA MPZL3 MRO MUC13 NIBAN1 NR4A2 NR4A3 PHGDH PSG4 RGS2 STC2 TIPARP TMEM156
